Paper: PMC11594888
Gene lists read by software from the paper's tables and supplementary files (Rummagene). Names were converted to human gene symbols, whatever the organism studied; row order is not kept.

Column: ijms-25-12450.nxml-Table_A2-Gene
Genes (7): NFKBIB, FRMD5, SHBG, PARP2, CAPN12, SOST, NR1D1
